Gene lists read by software from the paper's tables and supplementary files (Rummagene). Names were converted to human gene symbols, whatever the organism studied; row order is not kept.

Genes (1121): MYB, HDAC3, PPP4R2, LIG4, HAT1, PPL, WDR33, DHX36, CPAP, DLG4, FOXP1, GEMIN2, RNF11, NR3C1, IFT57, FHL3, WEE1, TAF6L, STK24, S100A6, KAT2B, AURKB, SMARCD1, PWP1, NEFL, GSN, DDX46, HLA-DPA1, SMAD2, CD2AP, SNW1, MRPL52, PDS5B, HNF4A, FLAD1, CHCHD2, PRKAR1B, CDKN1A, KAT5, RPS29, PUF60, POU5F1, SGTB, VARS1, TUBB8, TEAD2, CCNK, NASP, ZBTB1, FTH1, MED27, MRPL9, PRR3, RTF1, FABP5, MMS19, RBM22, SLAMF1, NDUFB3, XAB2, EIF4G1, ITGA4, GATA1, CAPN1, MMAB, CLK1, HCK, CCND2, CDKN1B, NCOR1, KSR1, POLR2A, INTS6, BANP, CBX3, SIN3A, H2BC3, CEBPA, SETD1A, PPP2R1B, LMO4, H2AC8, YTHDC1, STMN1, SDC2, ATP6V1H, COPS6, BRD9, YLPM1, CEP170, PPP2R2D, YWHAB, MRPL39, BRMS1, PPP1R18, LRP1, RNF115, FARS2, PRKN, WASF2, PCK1, FAM90A1, BAG1, SCARB2, PLCD3, CHEK1, LAT, PDGFRA, VIRMA, HELLS, CIC, WAPL, SOX5, SNRNP40, DOCK8, HDAC1, NEFM, TPX2, ADRB2, SCO2, SLC39A6, SAP30, CDK6, MRM1, SLFN11, PIP4K2C, RASA1, CHEK2, TBC1D4, CDC6, SSMEM1, G6PD, MNDA, SF3B1, RPS6KA1, RBPJ, ELF1, BRD3, PURB, CLK2, RAD18, LSM3, LCA5, HTATSF1, HIF1A, RPAP2, ENKD1, CLEC2B, ITSN1, PAICS, RNF181, TAF12, ZNF408, KASH5, UTP23, AGK, UBE2K, USHBP1, TRIM23, MAP2K2, HDGFL2, PITX1, ANAPC2, PDCD10, H3-3A, TRIM28, MRPL42, FOXM1, TAGLN2, KRT15, CCNE1, SKIC8, ZNF688, PRKACB, CHAMP1, SUZ12, PTPN6, MBIP, ATAD3B, USP2, ERCC3, RPL10L, ENG, KIF2C, MRFAP1L1, DYNC1LI2, PSMD10, SAT1, MYEF2, CLPP, H2BC26, SUB1, DHX38, FBXO11, PNKP, RANBP10, ISY1, ZBTB16, MECOM, ZNF281, SP110, PRPF31, MRPL27, POLR2J, TSC2, RNF168, MRE11, YEATS4, APOBEC3D, PRPF3, CALD1, APOBEC3B, CDK7, CAMK2B, CACNA1A, WTAP, MACF1, NUDT21, MRPL15, GATAD2A, GPANK1, TRPS1, TSPYL1, H4C1, KLF3, ERCC6, DNAJC13, GATA2, FKBP5, COX6C, HEXIM1, CCDC120, MAGEA11, CMSS1, GATA3, LMO3, CDK8, CD74, HSPB2, ARHGEF7, BIRC2, MRPL49, PIAS1, CCT6B, CTNNA3, NUP50, MED8, RARS1, NOP9, RANBP2, CCNC, JMJD6, TUBA4A, CEBPB, MRPL18, SMAD4, CALM1, PATZ1, KDM5C, HSD17B13, PRKCE, SIAH1, PPP1CB, DGCR8, ZBTB24, SRSF12, FADD, MAPRE2, CALML3, CCNT1, CDC25B, HDAC7, MDM2, MRPS18B, TRUB2, PPIL4, MUS81, S100P, DPYSL2, UBB, NCKAP1, TNFAIP3, CDC45, KRT75, SLC25A24, LNX1, PTPN23, CDC40, HLA-DRB1, NECAB2, GGA1, HRAS, ZRANB2, H2BC21, PRKCZ, MAPRE3, EP400, ENO2, GPKOW, UBE2D1, EPB41L4A, TXNIP, AXIN1, TPM2, MSI2, RBBP6, POLR2G, HNRNPA2B1, RRP15, DMAP1, TAF5L, GTF2I, MED17, CHCHD1, PTGER3, IKBKB, PTMA, RNF31, SIRT6, RANBP1, MRPS16, NFKBID, IRS4, H3-4, CUL9, CTPS1, TP73, MYL12B, CAMK2D, KPNA3, DYNC1I1, ZCCHC10, LIN28B, THOC7, OTX1, MCMBP, DDIT3, STX11, CPSF6, MED4, TRADD, BIRC5, MRPL50, BNIP3, MEN1, TKT, POLR2F, CEP290, SIAH2, VIPR1, PBRM1, PPARG, MLST8, HNRNPA1L2, HNRNPF, SKP2, ZFP36, HMG20A, IGBP1, RNF4, SETDB1, EXOC8, CIRBP, CUL5, MTA2, MCUR1, PSMB2, DPF2, HDAC6, DPPA4, PPME1, MEAF6, GADD45GIP1, VAV1, PTPRK, MNAT1, RXRA, BACH1, HNRNPA0, ATXN10, PSMB8, CLK3, FECH, SNAPIN, PRKAR1A, MED21, MTIF3, BCAS2, EHMT2, PICK1, RET, NFKBIA, EDC3, MRPL43, PARP2, PPP2CB, ZNF622, RPA3, UBASH3A, CCDC33, IVNS1ABP, H1-1, DYNC1H1, DYNC1LI1, SRSF11, MRPL47, LUC7L2, MED16, GTF3C4, CBS, USP5, HDAC5, KRT5, CCDC6, S100A9, U2AF1, ORC2, NCOA1, MED15, SUV39H1, H2AC17, CHCHD4, VSIG4, CETN2, STX1A, PGAM1, THRA, CLTB, ZBTB38, USP1, RNF7, DDX19B, MRPS33, RANBP9, GMCL1, POLR2K, FATE1, NME2, SPDL1, NAP1L1, TUBA1A, CYFIP1, CTLA4, ASCC2, NDUFS4, LAMP1, H3C6, ZMYM2, MRPS26, TERT, ZG16B, GTF2H1, SH3GL1, CEP57, XRCC1, CYC1, PMAIP1, INCA1, GPS2, RBCK1, PRKAB2, COPS8, SLC25A12, ARAF, TFAP4, NCAPG, PSMD9, MAPKAPK2, SH3GLB1, APLNR, WDR76, FYN, UBE2L6, PUM1, LGALS9, FEN1, ASXL1, NDUFB5, DDA1, COPZ1, MED1, SMC3, COPE, OPRM1, HCCS, CBY1, WDR26, DAXX, MBD3, ZBTB48, KPNA1, HLA-DQA1, MRPS10, NOS2, NOL12, TMEM86B, EIF2B4, CCND1, BAD, TUBB1, TYK2, CCDC12, RAD51, MTA1, RMND5A, LENG1, LDB1, MRPL40, CLASP1, TSG101, FLNA, HLTF, RBM4B, CD2BP2, LGALS8, ANPEP, ANAPC15, MAPK3, HMBOX1, ZNF638, TRIM41, EIF4E, DAZAP2, DYNLL2, OMA1, LARP4, THAP1, IKZF1, RFC3, STAT3, S100A8, PLCG1, ATG5, UACA, MLF1, LASP1, ARMC8, AURKA, RNF126, RBBP8, TNF, EED, SLC39A9, TERF2, TRIP4, CUL7, RPA1, SYT6, LMO2, MSH2, CENPQ, MYC, TUBB3, EIF5, PRMT6, PLIN3, CRX, MEOX2, KRT35, ZNF326, PPP3CA, CHMP4B, STRN, ZBTB7A, GPRASP2, MAPK14, PCGF6, REST, GTF2E1, SOCS1, MRPS18A, MCC, MISP, SP1, UBASH3B, NMNAT1, MED20, SF3A1, SPOP, PSME2, TMEM74, SLAIN2, CRNKL1, TRRAP, COPS4, IQGAP3, SAFB, POLR1C, UBE2V1, TLN1, HDAC4, PSMA4, RUSC1, PIP, WDR83, FOS, DDX42, NUFIP1, VCAM1, ACTA2, PRC1, EP300, MRPL38, SHARPIN, PSMD13, SNU13, CDC7, CARD10, COPS7A, GABARAP, CALM3, ELAVL2, CREB1, TRIM11, PUS7, FDPS, FBXO2, RPA2, PAF1, FLNB, RFC5, ELK1, DCAF15, H2AB2, SMARCE1, POLR2I, NAGK, BOD1L1, BTBD1, SERPINB3, GNB2, ANK3, ARHGEF2, NIP7, EZH2, SYNJ2BP, RNGTT, RPRD1A, MRPS34, ANKFY1, CENPU, TRAF6, API5, TCF7L2, SLC22A9, IRS1, UIMC1, FBXW7, RAD51D, RPS6KA2, CCDC59, DNMT3B, FZR1, HP1BP3, H2BC1, TAF9, EAF1, TCEA2, CBY2, RAMP3, COPS3, CCL3, TBCD, UQCC1, VTN, PKN1, STRN3, MRPL41, GDI1, LAGE3, ZBTB35, ACAD11, CXXC1, MRPL32, NFATC2, NFIA, FUBP1, AZGP1, TNK2, KCNE3, ATP2A1, PRKAA2, MCPH1, ADSS2, CHRNA4, IPPK, ESR1, KCTD17, TAF15, PHAX, TFIP11, UBAC1, CUL4A, NEK2, S100A4, PEX3, RHOJ, ISG15, TNIP2, DDX56, TBP, PPP5C, JUNB, CPVL, MDM4, RBM10, IFITM3, TPT1, BCL2L14, CDC34, DZIP3, MED9, NUCLEOLIN, MRPS21, CXCR4, SSBP2, CENPA, NOM1, PRNP, UBE2I, LHFPL5, SMC2, EFEMP2, COQ8A, TRIM29, EFEMP1, MTOR, GTF2E2, TRIP12, NAP1L4, ATP6V1E1, INTS3, SNRPE, PIK3C3, HIVEP1, TFDP1, COMTD1, GEM, BECN1, SRRM1, CTNNBL1, TXNDC9, CMTM5, CLIC4, DNAJC30, PSMA7, CREB3, MRPS14, PLAUR, COA7, RANGAP1, RPS14, GOT1, TUBA1C, RBM17, VASP, ZC3H11A, UBXN1, NEDD8, GFPT1, LTF, INO80B, PXN, PNMA2, SF3B5, GEMIN5, HSPB8, MED26, SF3B6, DTX3, ZGPAT, CKAP2, LARS1, LZTS1, NEIL1, KPNA6, UBE2D2, KMT2A, RAF1, CUL4B, CREBBP, FTL, UQCRQ, DNAJB9, CUL3, TADA2A, BCL6, MTF1, PUM2, CRYAB, SIDT2, EPN1, CHD4, GPN3, PIK3CA, IK, CSK, MED14, INSIG1, UQCRH, MKRN1, SLC18A1, BRD8, VHL, GID8, ACTL6A, BAIAP2, PPP6C, ZNG1A, MAFB, WWC1, POLR1A, PRKCB, CEP70, UBE2E1, KIF23, TGM2, MGARP, WDHD1, RRP8, KPNA4, FBXO6, ARL2, LUC7L3, NCOA2, SPTA1, CCT4, BCLAF1, PTCD1, PRPF4, SATB1, MTPAP, MLH1, MED7, ERG, FARSB, ATF2, SNRPD2, CCDC136, KAT2A, CTDP1, DDX52, MRPL21, NCOA6, SMAD1, CATSPER1, ZMYM4, DNAJC8, VAMP5, BRPF3, RBM27, WDR77, KLK5, MED28, POLR2H, GTF2B, PSMC5, PSMB9, TADA3, CWF19L2, MRPL35, S100A7, RING1, ERBB3, ST14, CEP44, MAX, GSTP1, HNRNPH1, UBR1, TXN, CLEC2D, TNKS, MAGI1, TRIP13, TAF6, FLCN, PDGFRB, AMOTL2, PAK2, HOMER3, ATF4, MAP1B, YAF2, SURF1, HLA-DRA, PIAS2, FGFBP1, CTBP2, IFI16, STRIP1, MAEA, COPS7B, LEO1, SF3A3, TMEM17, CSGALNACT2, GTF3C5, KCMF1, MED6, RB1CC1, MRPS18C, ZC3H13, SMARCA2, IARS1, SCNM1, CSNK2A1, TUBA3C, MRPL22, TOE1, AMBRA1, BPTF, ENY2, POLR1D, TOX4, ING5, E2F1, ZNF417, MRPL13, HNRNPCL1, CDK19, KMT2D, BMAL1, PSMD5, GATAD2B, CTTN, ASS1, FRS3, FHL2, NR4A1, GPATCH4, POU2F1, SMARCC2, PPIE, ATP2B2, BTRC, TRIM66, LZTR1, SUMO1, NMI, RBM25, ST6GALNAC6, WDR36, RSBN1, RHOF, VPS72, ZC2HC1C, ETAA1, ABL1, ADRM1, PTEN, ATN1, SORBS3, FIP1L1, GEMIN4, SNRPC, ANKHD1-EIF4EBP3, KAT6A, KHDRBS2, RIN1, VPS37C, SF3A2, ATP1A3, KRT16, TTN, DNTTIP2, QKI, VDR, APOBEC3C, E4F1, H2BC9, MRPS12, CCHCR1, GLI4, PTPRO, ATP6V1B2, NEURL4, SNRPN, NRAS, KLHL12, FIS1, GPS1, RRP1, BCL2, PDE2A, PKP1, MAGEA6, MRPL23, PPP1R10, SMAD7, S100A2, SORL1, SRSF2, RBPMS, PDCD4, EIPR1, CASC3, SCO1, LARP1B, APOE, MRPS31, GAA, SMARCC1, CNOT7, DUSP14, ICAM1, AIMP2, RCOR1, LIG3, TAF10, H2BC5, BIK, CIAO1, GFAP, TBL1XR1, H2AB3, EMILIN1, ELF2, TMEM11, MRPL4, UNC119, AR, FBP1, MRPL46, TACSTD2, MRPL11, ZNF587, RBM23, E2F6, APPBP2, HMGA1, BCL2L1, CAMK2G, UBE2A, MTERF3, PAK1, RUNX1, SART3, MAP3K5, MAP4K4, PYHIN1, EIF2B3, CDC5L, EIF4A2, HIPK2, RELA, YWHAE, PIP4K2A, ZMAT2, FGFR4, DAP3, CSTF3, RBM45, MAP1LC3A, ASPM, DUSP6, PSPC1, CDK2AP1, LCK, MVP, ATF3, KIFC3, MED11, RBM8A, SNRPF, HSPB1, MRPL17, COPS2, SCLT1, DCAF8, NIFK, SRSF4, MAPK6, KIF1C, RARA, ETS1, VPS28, MAPK7, SYK, RPS6KA3, SNTA1, TRIM24, KLC3, TRAF5, H1-6, CRBN, MED25, KRT6A, SUPT5H, RFC2, CCNA2, STAT5A, ESS2, POTEE, TPST2, SUPT6H, MGAT5B, RAD50, ADNP, NMT1, CCT8L2, FARSA, ARID3A, MDFI, MBD2, ATXN1, YEATS2, LCN2, FAM161A, TNS2, IMPDH1, MCAT, MYO5C, MAP2K5, CENPB, PSMD14, POLR2D, SNRPA1, SGCA, LRRK2, ADSL
Column: 12859_2024_5690_MOESM2_ESM.xlsx-S6-Unnamed_3

Genes (206): IKZF1, ELF1, KMT2B, EN1, RARA, HIF1A, BCL6, LHX4, CEBPB, NANOG, ZBTB24, HOXA1, PCGF2, EPAS1, CDC5L, SMAD9, KMT2A, ZBTB35, LIN28B, CENPA, HNF1B, TEAD2, FEV, ZNF444, YBX2, MEOX2, CHAMP1, PAX8, SOX6, TAL1, ESR1, NR3C1, FOXB1, SP110, ZEB1, GFI1B, ESRRB, HNF4A, SKIL, GLI4, NCOA1, PPARG, FOXA1, OTX1, CREB5, MEOX1, POU5F1, TRPS1, MTF1, PATZ1, LHX1, GATA2, BACH1, GABPA, VDR, CPEB1, ZBTB16, ZBTB1, THAP1, CREB1, ZNF408, SP7, MYC, E2F6, LTF, NR4A1, LHX3, SATB1, E2F1, SOX5, FOXO3, ELK1, MYB, TLX3, KDM2B, TET2, RUNX1, ARID3A, ETV3, THRA, ZGPAT, NME2, HOXB5, FOXQ1, TLX2, ZBTB38, FOXH1, TBP, RBPJ, ZBTB7A, PAX9, REST, ZNF587, SP1, MAX, ZNF609, GLIS2, FOXO1, ZBTB47, DACH1, FOXM1, ZNF688, ELF2, CENPB, ZIC1, STAT3, TP63, TFDP1, CEBPA, ESR2, FOXP1, ZNF76, ERG, HIVEP1, ZBTB10, SKI, SOX2, NFIA, MBD2, NFYC, TERF2, POU2F1, HSF1, GATA3, RXRA, ZNF777, ZBTB21, GLI1, IRF2, ZNF467, SMAD4, BPTF, GTF2I, MYOD1, SNAI1, NFATC1, TCF3, ETS1, PURG, SOX15, TLX1, CXXC1, RHOXF2, ELK3, PAX6, JUNB, RELA, DUX4, POU6F2, CRX, LIN28A, SETDB1, ZBTB48, NKX2-1, GTF2B, ATF2, TP73, SAFB, NEUROG3, HEY1, BCL11A, ZNF326, MECOM, ATF4, MTF2, ADNP, L3MBTL1, CREB3, GATAD2A, BMAL1, AR, HMG20A, ZNF263, DDIT3, PITX1, LHX2, TFAP4, HMGA1, NCOA2, GATAD2B, FOS, CIC, PRDM16, PPARD, HOXC8, MAFB, NPAS1, NFATC2, FOXL1, GATA1, AIRE, ZNF281, HMBOX1, ATF3, PHF1, ZNF417, ELF4, SMAD1, SOHLH1, TCF7L2, ZNF414, PCGF6, STAT5A, PURB, HBP1, ARID5A
Column: 12859_2024_5690_MOESM2_ESM.xlsx-S9-Unnamed_3

Genes (51): RAC3, NDUFS6, CXADR, EMD, SP1, LRP6, CYBA, PPP2R2B, ATP2A1, TMPO, NDUFS2, PRKAG1, ATP2B4, SGCA, ATP1A3, LRP8, TCF7L2, INS, ATP2B2, NDUFA6, NDUFS1, ATP1A1, PRDM16, NDUFAB1, PRKAA2, NDUFV3, VDAC2, COX5B, SDHB, ATP1B1, MPC2, CREB3, CAMK2B, EIF4G1, PRKAB2, TBC1D4, ATF2, GATAD1, SLC9A1, ATP1B3, PPP1CB, DAG1, ATP2B1, IRS1, PRKCZ, G6PD, NDUFA13, NDUFA10, NDUFB3, RAC1, ASPH
Column: 12859_2024_5690_MOESM2_ESM.xlsx-S10-Unnamed_2

Genes (15): DNAJC15, CDC14A, CDC25A, SIAH1, SNRPD2, UQCRQ, BMI1, KIF23, HINT1, BIRC5, PDCD4, CHEK1, CUL2, MYB, MDM4
Column: 12859_2024_5690_MOESM2_ESM.xlsx-S10-Unnamed_3

Genes (213): RAB8A, VRK2, RYK, UBE2H, RFT1, FBP1, MED9, BANP, IKBIP, SLC6A15, MOSPD2, GPHRA, ATP6V0C, AURKAIP1, RTN1, XRCC3, SCNM1, NOS1AP, B2M, PPP6C, UBB, ITPR3, SRRM1, SMG7, ESR2, HNRNPH1, TBCD, RHOT1, SOX6, FADS1, SYNE2, KCNA2, PLIN3, LAMP3, NTNG1, FOS, PTPRR, MBIP, FHL1, P4HB, APLP2, BRMS1, MLEC, SLC7A11, GOLGA3, RCOR3, SKI, SEC61A1, ANPEP, ENG, EYA2, SLC30A9, HSD17B11, CENPB, RHOBTB2, DRD2, HTR3A, GNB2, THAP1, YIF1A, DHPS, YLPM1, CBLN4, PMF1, TAP1, SH3GLB1, METTL14, CCDC12, FAR1, DUSP14, PLXNB2, COMT, VPS13A, MAZ, TRIM4, RCN1, PDCD10, DDRGK1, FECH, PLD1, EIF5A, PDIA3, GSTP1, PTPN23, LHX2, CHD4, AAAS, CDC5L, ELOB, NPRL3, STX12, ZDHHC17, HECW2, HCK, ARHGEF2, CBS, LIN28B, TFIP11, ASPM, DDX19B, BPTF, ABHD12, ARRB1, DNAJC30, SMAD7, TAF15, ADGRL2, DHRS7, PPARD, ATG3, NOTCH3, YIPF5, ACTN1, KDM6A, CLK1, TMX3, SLC35E1, FPR2, CYP2C9, GORASP2, EPAS1, NEDD4L, IFT57, APP, MARK3, CSK, TMEM33, CHRNB2, BRI3BP, SMARCD1, SSR4, KBTBD7, PAX6, UBE2V1, RBPJ, SF3B1, MTA2, CCNF, TRIP11, OPRM1, COPA, PTPRG, GPI, APOE, CHAMP1, DZIP3, MSH3, UBXN4, CHRNA4, IQGAP1, KARS1, MPP7, NUMB, VENTX, MIF, ARF3, GJA8, LAMP2, ILK, IGSF8, FBXO28, SRGAP2, CLEC2B, INO80B, SYT2, CEBPA, YWHAE, LGALS8, ACSL3, DLST, GNG8, FBXO38, ADRM1, SUPT6H, FEN1, TRIM52, ALDOA, SOX5, MME, CCDC47, DAZAP2, YIF1B, CLEC4D, RER1, OASL, GPAA1, EPHA7, HSPD1, RHOQ, EPHA3, YES1, YWHAB, ALDH2, SCAMP1, PPARG, FTSJ1, CEP19, LAT, PIN1, ETFA, RNF123, CACNA1A, S1PR4, SON, RBM27, TUFM, ECM1, VAV1, ITPR2, UBE2D1, TBL1XR1, MAPRE2, MYH14
Column: 12859_2024_5690_MOESM2_ESM.xlsx-S10-Unnamed_4

Genes (261): MUS81, PABPN1, MRPL40, LCLAT1, MRPL13, MLF2, ATP7A, TNFRSF10B, COL8A1, ATP5IF1, HMGN5, GGA3, GEM, PRORP, NBN, CBX5, TMPRSS4, AQP3, LPCAT2, DSTN, STMN1, S100A2, ARL13B, MGST1, FLOT2, NETO2, CENPA, IFNGR1, PTK2, HSPA1B, MNAT1, HYOU1, NFKBIA, POLR3K, WDR33, MRPL35, NCSTN, RAB5C, MYO1B, POLR2K, MET, MRPL32, QKI, MRPL42, AXL, STK26, CEP55, CFL1, EIF2B3, CDKN1A, MAST3, TMEM51, PSMA3, GRAMD1A, IKBKB, SLC25A4, UBQLN2, CCNA2, TXN, MAX, CBR1, ECHS1, RPL36AL, PRC1, SFTPC, RAB21, DPP9, UTP23, MAGI1, ZNF467, MYADM, CPD, ERGIC2, TUBA1A, AGPAT3, SNRPB, SGTA, UCHL3, PSMA4, CBX3, DST, TAF9, SPCS1, BCL6, KPNA3, TRAF5, FABP5, UNC119, NPAS1, STX8, EFEMP2, MCAT, POC1A, DNMBP, TRADD, FASTKD2, PIK3CA, TYK2, PON2, PDPK1, TBK1, SEC11A, MAP1LC3A, EEF1A2, RCN2, DYNLL1, MYH10, SCFD1, MYO1D, MRPL18, SOD1, SDC2, FOXO3, PITX1, S100P, PGD, ABI2, ANKFY1, BAX, SPCS2, RPA3, VKORC1L1, GPRASP2, DUSP16, HM13, BASP1, PHF10, COPS4, DDIT3, CKS1B, SYAP1, NOS2, GPAT4, CTDP1, MAEA, ADIPOR1, IL13RA2, TERT, NUP42, MTIF3, IQGAP3, HSD3B7, GRIPAP1, UBXN8, HSPA1A, GOSR1, CERS6, SKIC8, SYNPO, KPNA6, SREBF2, MRPS33, BAG2, ARID3A, RPL35A, RAB11A, FNDC5, GRB10, UBA1, FGD5, SAP18, CALU, UBE2K, FBXO32, ANTXR1, IMMP2L, CBY1, SNX2, E2F1, STOM, ECE1, JUNB, BCL2L1, VASP, NCEH1, RBM22, TINF2, RAB11B, TRIM41, SIN3B, BAD, CDC7, RHOT2, ALDH3A2, EMILIN1, GAB2, CHEK2, NGRN, LDHA, GDI1, DNAJC3, MRPS14, SLC25A6, UBXN1, LGR4, ABCA3, SOCS1, WASF2, MRPL50, FDPS, CCDC90B, TFDP1, PLRG1, ZBTB16, SKP2, RDH11, CLCC1, CLCN7, SIAH2, MRPL51, GADD45A, RHOH, CEMIP2, EPN1, PHF1, PSAP, CDK2AP1, POLR2A, ATP6V1B2, PSMB5, CETN2, FOXO1, UBE2J1, ZC3H3, RND3, BARD1, EPHX1, PFN1, ANOS1, MEOX2, DDB2, CFTR, SGPL1, HSPB1, RING1, GRK5, PRPF3, FHL2, S100A9, TM9SF4, MFAP4, LMO4, NMNAT1, RARA, GLO1, RXRA, MRPS31, MRPL22, HDGF, RBM4, ACTA2, KPNA1, PRDX4, KIFAP3, PTGER3, TRAF6, ARV1, OSBPL11, PPP4R2, ZMPSTE24, DAD1
Column: 12859_2024_5690_MOESM2_ESM.xlsx-S10-Unnamed_5

Genes (55): CANT1, HDAC3, ARPC2, HDAC4, MAPK7, BIRC2, TRIM11, NUP98, GK, CXCR4, IVNS1ABP, DNAJC5, NR3C1, TKT, FASLG, WLS, LASP1, GSN, NRAS, ACTL6A, PLCG1, ACOT7, OMA1, RANBP1, TMBIM6, FLNA, SOCS3, GOPC, LTF, LPAR2, IMMP1L, MAP2K2, TRIM33, MLF1, LMNB1, FKBP5, BMP4, BRAF, SNAP47, VHL, KRAS, PXN, CREBBP, HRAS, FADD, PRKN, EP300, PLAUR, CIRBP, ARAF, CDKN1B, CAPN2, SLC31A1, NPRL2, SH3PXD2A
Column: 12859_2024_5690_MOESM2_ESM.xlsx-S10-Unnamed_6

Genes (5): SMAD4, RAD51, CCNE1, RPS27L, RET
Column: 12859_2024_5690_MOESM2_ESM.xlsx-S10-Unnamed_7

Genes (247): LETM1, KPNA4, KIAA0319L, SLC5A6, TMEM205, ARG1, ATP13A3, UTP15, MED4, ATP11C, NEK6, WDR77, SLC1A5, SCD, RHOBTB1, TOE1, ETV3, GATAD2A, NOL10, NUCLEOLIN, DNAJC2, PDE3B, SNRPN, SURF4, XPO5, GTF2B, ERG, RRP15, TRPM4, TMEM106A, RNF149, RPA2, NOL9, APPL2, UBE2S, PDGFRA, GPATCH4, MAPK6, HSCB, WDR3, CDC25B, SNRPD1, NEK7, KLF3, CSTF3, VPS45, SLC4A7, WDR75, NOP14, OSMR, FLNB, SNAPIN, SNRPF, LNPEP, MED16, ZBTB38, IPO5, DNTTIP2, SLC35F6, RNF126, MRPS34, PNPT1, STRN, HSF1, SLC20A1, SLC7A1, ACBD5, ALG3, CHCHD4, TNFAIP3, WTAP, KCTD3, WEE1, WDR43, CWF19L2, FAXC, TRIM56, CCND2, ELK3, SOAT1, UBE2D3, TFPT, TNIP2, SDCBP, ANKS1A, ADD3, CDK8, LMAN2L, NCOA2, TNK2, HNRNPA0, SLC39A6, SRSF10, ARL2, SLC30A7, HEXIM1, NOP9, SLC30A5, ABCE1, GART, LARP4, TSPAN15, CEP162, TSSC4, CTPS1, PDGFRB, TAF12, NAAA, WDR18, H2BC5, ARF6, PARP2, ST7, RBM10, MAPKAPK2, RBBP8, TAF5L, TADA3, LCK, SEMA4C, PDE2A, WFS1, RUNX1, GLG1, ITPR1, HEATR1, PPP1R15B, NOTCH1, CRY1, POLR1B, MFHAS1, CCDC85B, PMAIP1, GEMIN5, S1PR1, EIF3J, KAT2B, DDX52, RUVBL1, P2RY6, AHCTF1, IPPK, BRD3, CCNC, DHCR24, HACL2, ACTR10, ARF5, SORBS3, NAF1, CHMP4B, PRR3, CBLB, NUFIP1, NUP93, RRP1, SCAMP3, NMD3, SNAI1, ZNF326, CLTB, RAI14, SCARB1, SKAP1, SLC3A2, SPTAN1, POLR3D, EMC9, PRNP, TBL3, ANO6, CD274, RPUSD3, RHOJ, DDX56, NLE1, MRPL41, PIGU, THRA, EIF6, FBXW5, PSME2, IDE, BACH1, PACSIN3, ADAM17, POLR1C, EHMT2, ISG15, TJP1, MAGOHB, DDX39A, MCMBP, B3GNT2, SNX17, TRIB3, RANGAP1, HSPA5, DHX38, EFNB1, PCDH7, EIF4A1, LBR, ARF4, GTF2I, DNAJC13, SMARCC1, SNRPA1, POLR3E, CDK19, PSMC1, CRBN, RCC2, ACTR3, EIF4E, SLC16A1, PRPF19, MLH1, TOX4, STX10, RPS6KA3, RYBP, ETS1, PRKAR1B, SPTBN1, CCDC59, SLC29A1, LRRC59, NUP50, NBAS, NFATC2, EAF1, SPRY2, MARCKSL1, DEGS1, MRPL39, LMNB2, SCO1, BAG5, HNRNPA1, ACAD11, LZTS1, MYO1E, ATAD3A, IMPDH1, COG4, PCYOX1
Column: 12859_2024_5690_MOESM2_ESM.xlsx-S10-Unnamed_8

Genes (21): CAMK2D, HLA-DRB1, CRYAB, JUP, NDUFA12, PPIF, TPM3, NDUFS4, RELA, LMNA, COX6C, TPM2, ACTB, DSP, NDUFA5, ESR1, PRKCD, NDUFB5, ATF6B, ITGB5, SMAD2
Column: 12859_2024_5690_MOESM2_ESM.xlsx-S10-Unnamed_9

Genes (19): ADCY9, CREB5, SLC2A1, MTOR, CYC1, SDHA, DSG2, HLA-C, TTN, GNAI1, ADRB2, HLA-A, PPP2R2D, CALM1, CAMK2A, PPP2CB, GNAS, PPP2R1B, CALML3
Column: 12859_2024_5690_MOESM2_ESM.xlsx-S10-Unnamed_10

Genes (57): TAF1C, EGFR, RND1, BIRC3, YPEL3, VEZT, SH3GL1, RASSF1, SLC25A5, MAP4K4, TP53, BBS2, RAE1, STAT5A, PSMD10, TLN1, PWP1, CDK5RAP2, PTMA, RANBP2, SEC24A, LRP5, MRPL17, LPCAT1, UBE2D4, ERBB2, VCAM1, STAT3, RAN, ZNF622, ZNF281, ITPRIP, TGM2, JAK1, ANXA2, NIP7, EIF2S1, MYC, UFSP2, IL7R, PTPN2, PINK1, HMOX1, TNFRSF1B, PHC2, CDK6, IL6ST, POLR3H, CD44, PPP4C, HIF1A, SLC7A5, SAMD4B, ATF6, PTRH2, MRPL27, FAM174A
Column: 12859_2024_5690_MOESM2_ESM.xlsx-S10-Unnamed_12

Genes (17): VDAC1, ITGA6, ITGA3, ICAM1, PRKCB, HLA-B, TNF, CALM2, FYN, ATP2A2, TPM4, GNAI3, MAPK3, HLA-DRA, HLA-DQA1, HLA-DPA1, PRKCA
Column: 12859_2024_5690_MOESM2_ESM.xlsx-S10-Unnamed_13

Genes (7): CREB1, ITGA4, CALM3, MAPK14, PRKACB, CAMK2G, ABL1
Column: 12859_2024_5690_MOESM2_ESM.xlsx-S10-Unnamed_15

Genes (5): PTEN, ITGAV, BCL2, ATF4, RAF1
Column: 12859_2024_5690_MOESM2_ESM.xlsx-S10-Unnamed_16

Paper: PMC10874019 (part 2 of 2)
